Paper: PMC12030368
Gene lists read by software from the paper's tables and supplementary files (Rummagene). Names were converted to human gene symbols, whatever the organism studied; row order is not kept.

Column: polymers-17-01125.nxml-Table_2-Specimen_s_Group
Genes (8): C12orf57 C2 C3 C4A C5 C6 C7 C9
